Gene lists read by software from the paper's tables and supplementary files (Rummagene). Names were converted to human gene symbols, whatever the organism studied; row order is not kept.

Genes (10): ARPP21 ARHGEF12 FLNA C1orf198 PPP1R13L CEMIP SRPK1 THBS1 PRKCA DMC1
Column: dmso-17-45.nxml--Gene_Symbol
Caption: The most significantly upregulated and downregulated 10 circRNAs are showed in Table 1 and **Table 2**  Downregulated of circRNAs in Human Adipocytes Vs hADSCsKIAA1199THBS1ARPP21SRPK1C1orf198PPP1R13LPRKCAFLNAARHGEF12DMC1

Paper: PMC10771721
